Gene lists read by software from the paper's tables and supplementary files (Rummagene). Names were converted to human gene symbols, whatever the organism studied; row order is not kept.

Genes (21): A1BG, ADIPOQ, AHNAK, BTD, C6, CCDC80, CDH13, EMILIN2, ENSA, F13A1, F2, F5, FGB, IGFBP3, JCHAIN, PGLYRP2, PI16, REG1A, SERPINC1, SERPING1, SLC8A1
Column: v1.xml-Table_2-Gene

Genes (7): C3, C4A, FN1, HMGB2, SDC1, SERPINA3, VCAM1
Column: v1.xml-Table_3-Inflammatory_Response

Genes (35): ACSL4, ADGRF5, ALCAM, APCS, APOC2, APOF, AZGP1, BRD10, C1QB, C1S, CD58, CRACD, CSF1R, DPEP2, EGFR, GP6, HRNR, ICAM1, IGFBP5, ITIH1, KIAA1210, KIAA1958, KIAA2012, KRTAP13-4, LAMP1, LAMP2, LSAMP, NECTIN1, PDCD1LG2, PLTP, PON1, PRB4, PTPRJ, SERPINE2, TTN
Column: v1.xml-Table_4-Gene

Genes (11): ADAMDEC1, ADM, CHGA, COL1A2, DCD, LAIR1, LCN2, PIGR, RNASE6, SDC1, VCAM1
Column: v1.xml-Table_5-Immune_System

Paper: PMC9945916
